Paper: PMC6520241
Gene lists read by software from the paper's tables and supplementary files (Rummagene). Names were converted to human gene symbols, whatever the organism studied; row order is not kept.

Column: EMS82826-supplement-3.xlsx-table-S11-Table_S11_Validation_of_somatic_SNVs_and_indels_detected_in_WGS_data_using_Ion_AmpliSeq_Cancer_Hotspot_Panel_v2
Caption: and buffer addition (saline sodium citrate) were studied in 33 samples from 5 patients (**Supplementary Table S1**)
Genes (19): GNAQ PTEN BRAF ERBB2 SMAD4 KDR PTPN11 FBXW7 VHL TP53 NPM1 PIK3CA KRAS APC CTNNB1 RB1 FGFR3 EGFR RET

Column: EMS82826-supplement-3.xlsx-table-S12-Unnamed_5
Caption: and buffer addition (saline sodium citrate) were studied in 33 samples from 5 patients (**Supplementary Table S1**)
Genes (77): PIK3AP1 FOXO1 THBS2 ADCY6 WRNIP1 PSIP1 IARS1 CNTN1 SLC9B1 PREX1 SHROOM3 PGM5 TMEM266 NOTCH1 CHRNB3 ELK4 PCDHB14 PIK3CA ITPR1 FARP1 PSME4 VHL CIP2A MT-CO1 ATM DDX5 TSC1 ZFP14 XPO7 TRIP11 MACF1 ATP13A5 MATN2 BMPR1A BRD4 ARID1B TTYH2 CLTC EGLN1 VWCE TERT LRPPRC BCL11B CRAMP1 CDK12 RYR1 MAPK1 KCNH6 ARID1A KMT2D LAMA5 RUNX1T1 ASS1 WDFY3 ADGRD1 PBRM1 FGFR4 MDM4 TP53 SETD2 CHRM5 ASCC3 DNMT3A BLM FANCD2 ZNF407 CAMK4 KTN1 VWF C18orf54 NSD1 BSN SRCAP CHUK DNAH1 CCDC186 GNAQ
